Paper: PMC12002393
Source: Rummagene, which extracts columns of genes from supplementary tables. Genes are given as human symbols even where the study used another organism, and not in the table's order.

Column: NIHMS2067497-supplement-Supplementary_Tables_E1_and_E2.xlsx-Table_E1-Unnamed_6
Genes (279): ABLIM2, NCF2, ADRA2C, HOMER3, SMARCB1, NRL, CCDC136, GATAD2A, TBX5, EMP2, HFE, DNHD1, PGAM1, RERE, ATP8B4, KIAA1217, HADH, RIPK1, GRK5, COPS8, POU2AF2, RIPOR2, TNXB, DDAH1, GLTPD2, PSMC1, KIF1B, KCNJ4, RSPO4, NCAM2, LYPD6, DENND2A, PER2, CCDC181, LSM11, HSP90AA1, SORCS3, PRKCZ, SH3BGRL2, ING1, HECTD4, BPIFA1, SYNE3, ACVRL1, ZFYVE21, FZD10, FTO, PRKACG, SYT1, ADSS2, GALNS, ARSB, FN3KRP, KCNMA1, MTG1, LGALS8, PARP2, SULF2, RIN3, NCAM1, NKX6-1, NINJ2, FIRRM, COL11A2, JRK, CELF4, IFNGR1, METTL15, ZFPM1, LTA4H, ADAM29, MYOD1, FUT6, XRCC4, KLC2, STK31, NEUROG1, DACT1, CREB3L1, FAM107B, HSPG2, HOXA4, STIM1, CDK6, PLEC, BANP, TRIM14, GAR1, HTRA3, ANKRD13A, MSI2, SETBP1, PALLD, GRAMD1B, THUMPD2, PLPP3, MAPK10, ICOSLG, GNB1L, USP40, PROK2, SLC7A5, ATP8B1, FAM53B, PFKFB3, ANKRD36B, DNASE2, MAP9, DEFB129, TGFBI, DAPK3, MAD1L1, ADAMTS4, ZNF692, PDE4D, MACF1, FAM76B, EPO, FASTKD4, FBRSL1, SMAD1, PTPRN2, TMCC2, PKD1, HARS1, KPNB1, SNX24, C1QL1, STON2, PLA2G6, LMNA, SACK1F, PGCKA1, HDGFL3, FOXE1, ATL3, PXK, LY86, SLC6A13, MAPK1, UNC13C, MRPL1, OSBPL1A, CORO2A, RRH, TGM4, ZNF443, CCHCR1, AKAP11, CSF3, IBTK, COL25A1, CFDP1, SLC36A3, EPHA2, MVB12B, ADARB1, UVSSA, DGCR2, CDRT4, SLC34A1, E2F8, PRRC1, CLASP1, COMMD6, SPAG9, LRRC20, DIDO1, KCNIP2, TNFRSF21, GRINA, IER3, DDX46, IQCN, YTHDF1, SLA2, ADARB2, TRAF3IP3, HLA-DRB1, BCL2L14, ZHX2, ZNF462, GABRG3, PAMR1, VNN1, UCHL5, PCDH12, RSAD2, MARK2, UBE2G1, TANK, LDHC, PRKAG2, ZC3HC1, F2RL1, MTCL1, OBI1, PARD6G, CRPPA, SYBU, GTPBP4, HTR1D, LEPR, PDE1C, KLHL27, ACAD9, FAT4, FHIT, KSR1, ACTMAP, MMP17, INPP5A, RB1CC1, IL12B, CCDC148, AVPR1A, INO80, IRX4, GDA, GSTM1, PEAK1, CD82, EIF4B, SCGB1A1, EEF2K, RAB30, MYT1L, OGFR, RBP4, PPFIA1, ADD1, TMEM54, SLIT3, SERAC1, NUF2, BCL6, PLXNA2, SLCO3A1, TMEM82, MBD1, FOXK1, LSM4, ACRV1, HLA-DMA, MAPK8IP2, ERICH6, CUX1, ZNF787, PREX1, MGMT, SYN3, DIP2C, PKNOX2, PCDH10, HSD17B12, ARHGEF7, OTX2, IL4, SERPINB11, OMA1, MICAL3, CAPRIN2, BTNL3, DIPK1B, CATSPERB, IGF2BP3, CROCC, HLA-DPB1, FLI1, ERCC6, NMNAT3, FLNC, CASP6, TUBG2, NTM, BMAL1, PAX7, ACTR3, ABCC1

Column: NIHMS2067497-supplement-Supplementary_Tables_E1_and_E2.xlsx-Table_E2-Supplementary_Table_E2_Summary_statistics_and_annotation_of_DMRs_associated_with_asthma_treatments
Genes (18): PER2, FGL2, MYLK4, RAMP1, CDKN1C, LY6G5C, FOXQ1, GUSB, C5orf63, CREB3L1, DAZL, NDRG1, KSR1, ZNF205, GLTPD2, CABYR, CEBPD, PPFIBP2
